Gene lists read by software from the paper's tables and supplementary files (Rummagene). Names were converted to human gene symbols, whatever the organism studied; row order is not kept.

Genes (11): AKT1, MDM4, RELA, CBLB, ZAP70, MDM2, ATM, NFATC2, CASP8, AKT3, TP53
Column: itt-7-077.nxml--Gene_symbol
Caption: involved in the apoptosis and proliferation pathway were selected to make heatmap (Figure 2A, **Table 1**)  Cell activation and apoptosis associated genes altered after MALT1 knockdown in CD3+ T-cells in microarray analysisAKT1AKT3CBLBNFATC2RELAZAP70ATMCASP8MDM2MDM4TP53

Paper: PMC6251356
